Paper: PMC12507807
Gene lists read by software from the paper's tables and supplementary files (Rummagene). Names were converted to human gene symbols, whatever the organism studied; row order is not kept.

Column: DataSheet3.csv--Unnamed_9
Genes (56): CDH1, OSM, VTN, VSIR, ESAM, SELPLG, AGRN, SULT2A1, CD52, TNFSF12, KLRK1, VEGFA, ENTPD1, MPZ, SELE, PLAU, EGF, OCLN, PTN, SELL, MIF, THY1, AGT, SPP1, FLT3, CD34, CRYGC, NAMPT, CSPG4, LCK, F11R, IGF1, NCAM1, PDCD1LG2, GRN, SIRPA, PROS1, CD200, CHDH, APP, IL2, KIT, THBS1, CD80, TNFRSF9, TNF, CD274, PECAM1, EPGN, CD96, PTPRC, BST2, CD86, SEMA3F, FN1, CDH5
